Paper: PMC11133003
Gene lists read by software from the paper's tables and supplementary files (Rummagene). Names were converted to human gene symbols, whatever the organism studied; row order is not kept.

Column: supplementary_bbae239.pdf-3-Unnamed_0
Genes (29): CALML3, TSC2, NRAS, SOS2, CACNA1A, PRKCB, MAPK3, GRB2, PRKACG, IFNA17, NEU1, AKT3, BAD, PIK3R3, MAPK13, PPP3R2, PRLR, ICOS, IFNG, MAP2K1, PLCB2, CACNG1, PRKCZ, MYL10, IL1B, MAPK8, PLCG1, MAP3K1, UGT1A9

Column: supplementary_bbae239.pdf-6-Unnamed_0
Genes (29): IL1B, MAPK3, CALML5, MAPK14, TGFB1, AKT2, IKBKB, PRKACB, MAPK8, ALDH7A1, GSK3B, HLA-DMA, AKT3, RAF1, TGFB2, PIK3R1, ALDH3A1, HLA-G, PIK3CB, HLA-A, PRKAG1, ITGB4, PIK3CD, PIK3R3, HLA-C, CCL5, MAP2K2, MAPK1, YWHAQ
